Gene lists read by software from the paper's tables and supplementary files (Rummagene). Names were converted to human gene symbols, whatever the organism studied; row order is not kept.

Genes (5): AKT1 CCL2 IL6 TNF VEGFA
Column: fphar-13-1025540.nxml--Target
Caption: the docking score, the more stable the binding of the target with the chemical (**Table 3**)  Docking scores between key targets and drug componentsIL6AKT1VEGFATNFCCL2

Paper: PMC9631828
